Paper: PMC7694562
Gene lists read by software from the paper's tables and supplementary files (Rummagene). Names were converted to human gene symbols, whatever the organism studied; row order is not kept.

Column: peerj-08-10414-s001.csv--Unnamed_1
Caption: immune-associated gene sets, totaling 707 genes, representing different immune cell types, functions, and pathways (**File S1**)  The 29 immune-correlated gene sets  Click here for additional data file
Genes (5): CD274, LGALS9, NECTIN3, PDCD1LG2, VSIR

Column: peerj-08-10414-s001.csv--Unnamed_2
Genes (11): CD40, CD58, CD70, ICOSLG, SLAMF1, TNFSF14, TNFSF15, TNFSF18, TNFSF4, TNFSF8, TNFSF9

Column: peerj-08-10414-s001.csv--Unnamed_3
Genes (10): BACH2, BANK1, BLK, BTLA, CD79A, CD79B, FCRL1, FCRL3, HVCN1, RALGPS2

Column: peerj-08-10414-s001.csv--Unnamed_4
Genes (259): BMP1, BMP10, BMP15, BMP2, BMP2K, BMP3, BMP4, BMP5, BMP6, BMP7, BMP8A, BMP8B, BMPER, BMPR1A, BMPR1B, BMPR2, CCL1, CCL11, CCL13, CCL14, CCL15, CCL16, CCL17, CCL18, CCL19, CCL2, CCL20, CCL21, CCL22, CCL23, CCL24, CCL25, CCL26, CCL27, CCL28, CCL3, CCL3L1, CCL3L3, CCL4, CCL4L1, CCL5, CCL7, CCL8, CCR1, CCR10, CCR2, CCR3, CCR4, CCR5, CCR6, CCR7, CCR8, CCR9, CCRL2, CSF1, CSF1R, CSF2, CSF2RA, CSF2RB, CSF3, CSF3R, CX3CL1, CX3CR1, CXCL1, CXCL10, CXCL11, CXCL12, CXCL13, CXCL14, CXCL16, CXCL17, CXCL2, CXCL3, CXCL5, CXCL6, CXCL8, CXCL9, CXCR1, CXCR2, CXCR3, CXCR4, CXCR5, CXCR6, EPO, EPOR, HACL2, IFNA1, IFNA10, IFNA13, IFNA14, IFNA16, IFNA17, IFNA2, IFNA21, IFNA4, IFNA5, IFNA6, IFNA7, IFNA8, IFNAR1, IFNAR2, IFNB1, IFNE, IFNG, IFNGR1, IFNGR2, IFNK, IFNL1, IFNL2, IFNL3, IFNLR1, IFNW1, IL10, IL10RA, IL10RB, IL11, IL11RA, IL12A, IL12B, IL12RB1, IL12RB2, IL13, IL13RA1, IL13RA2, IL15, IL15RA, IL16, IL17A, IL17B, IL17C, IL17D, IL17F, IL17RA, IL17RB, IL17RC, IL17RD, IL17RE, IL17REL, IL18, IL18BP, IL18R1, IL18RAP, IL19, IL1A, IL1B, IL1R1, IL1R2, IL1RAP, IL1RAPL1, IL1RAPL2, IL1RN, IL2, IL20, IL20RA, IL20RB, IL21, IL21R, IL22, IL22RA1, IL22RA2, IL23A, IL23R, IL24, IL25, IL26, IL27, IL27RA, IL2RA, IL2RB, IL2RG, IL3, IL31, IL31RA, IL32, IL33, IL33R, IL34, IL36A, IL36B, IL36G, IL36R, IL36RN, IL37, IL38, IL3RA, IL4, IL4I1, IL4R, IL5, IL5RA, IL6, IL6R, IL6ST, IL7, IL7R, IL9, IL9R, ILDR1, ILDR2, ILF2, ILF3, ILK, ILKAP, NOCT, TGFA, TGFB1, TGFB1I1, TGFB2, TGFB3, TGFBI, TGFBR1, TGFBR2, TGFBR3, TGFBRAP1, TIPE1, TIPE2, TIPE3, TNF, TNFAIP1, TNFAIP2, TNFAIP3, TNFAIP6, TNFAIP8, TNFRSF10A, TNFRSF10B, TNFRSF10C, TNFRSF10D, TNFRSF11A, TNFRSF11B, TNFRSF12A, TNFRSF13B, TNFRSF13C, TNFRSF14, TNFRSF17, TNFRSF18, TNFRSF19, TNFRSF1A, TNFRSF1B, TNFRSF21, TNFRSF25, TNFRSF4, TNFRSF6B, TNFRSF8, TNFRSF9, TNFSF10, TNFSF11, TNFSF12, TNFSF12-TNFSF13, TNFSF13, TNFSF13B, TNFSF14, TNFSF15, TNFSF18, TNFSF4, TNFSF8, TNFSF9, TPO, XCL1, XCL2

Column: peerj-08-10414-s001.csv--Unnamed_6
Genes (47): ADORA2A, BTLA, BTNL2, CD160, CD200, CD200R1, CD244, CD27, CD274, CD276, CD28, CD40, CD40LG, CD44, CD48, CD70, CD80, CD86, CTLA4, HAVCR2, HHLA2, ICOS, ICOSLG, IDO1, IDO2, KIR3DL1, LAG3, LAIR1, LGALS9, NRP1, PDCD1, PDCD1LG2, TIGIT, TMIGD2, TNFRSF14, TNFRSF18, TNFRSF25, TNFRSF4, TNFRSF8, TNFRSF9, TNFSF14, TNFSF15, TNFSF18, TNFSF4, TNFSF9, VSIR, VTCN1

Column: peerj-08-10414-s001.csv--Unnamed_9
Genes (20): HFE, HLA-A, HLA-B, HLA-C, HLA-DMA, HLA-DMB, HLA-DOA, HLA-DOB, HLA-DPA1, HLA-DPB1, HLA-DQA1, HLA-DQA2, HLA-DQB1, HLA-DQB2, HLA-DRA, HLA-DRB1, HLA-DRB5, HLA-E, HLA-F, HLA-G

Column: peerj-08-10414-s001.csv--Unnamed_11
Genes (15): CCL5, CD19, CD8B, CXCL10, CXCL13, CXCL9, GNLY, GZMB, IFNG, IL12A, IL12B, IRF1, PRF1, STAT1, TBX21

Column: peerj-08-10414-s001.csv--Unnamed_12
Genes (9): CD68, CLEC5A, CYBB, FUCA1, GPNMB, HS3ST2, LGMN, MMP9, TM4SF19

Column: peerj-08-10414-s001.csv--Unnamed_15
Genes (9): EVI2B, HSD17B11, KDM6B, MEGF9, MNDA, NLRP12, PADI4, SELL, TRANK1

Column: peerj-08-10414-s001.csv--Unnamed_17
Genes (40): AIM2, ANXA1, BLNK, BST2, CCND1, CD14, CD276, CD44, CXCL10, CXCL9, HMOX1, ICAM1, IFIT1, IFIT2, IFIT3, IFITM3, IL1RN, IL33, ISG15, ITGA2, LGMN, MMP7, MX1, MX2, NOX1, OAS1, OAS2, OAS3, PLA2G2A, PLA2G2D, PLAT, PLAUR, PPARG, PTGES, REL, RETNLB, SCARB1, TIRAP, TLR2, TNFRSF12A

Column: peerj-08-10414-s001.csv--Unnamed_18
Genes (10): CLEC4C, CXCR3, GZMB, IL3RA, IRF7, IRF8, LILRA4, PHEX, PLD4, PTCRA

Column: peerj-08-10414-s001.csv--Unnamed_19
Genes (10): BTLA, CD160, CD244, CD274, CTLA4, HAVCR2, LAG3, LAIR1, TIGIT, VSIR

Column: peerj-08-10414-s001.csv--Unnamed_20
Genes (13): CD2, CD226, CD27, CD28, CD40LG, ICOS, SLAMF1, TNFRSF18, TNFRSF25, TNFRSF4, TNFRSF8, TNFRSF9, TNFSF14

Column: peerj-08-10414-s001.csv--Unnamed_23
Genes (8): CD38, CSF2, CTLA4, IFNG, IL12RB2, LTA, STAT4, TBX21

Column: peerj-08-10414-s001.csv--Unnamed_24
Genes (6): CXCR6, GATA3, IL26, LAIR2, PMCH, SMAD2

Column: peerj-08-10414-s001.csv--Unnamed_25
Genes (119): ACAP1, ARHGAP15, ARHGAP25, ARHGAP30, ARHGAP9, CCL5, CCR2, CCR7, CD2, CD247, CD27, CD28, CD38, CD3D, CD3E, CD3G, CD40, CD48, CD52, CD53, CD6, CD79A, CD86, CD8A, CFH, CFHR1, CLEC2D, CORO1A, CSF2RB, CST7, CYBB, DOCK11, DOCK2, DOK2, EVI2B, F5, FCRL3, FCRL5, FYB1, GIMAP4, GIMAP5, GIMAP6, GIMAP7, GLYR1, GPR171, GPR18, GPSM3, GZMK, HCLS1, HCST, ICOS, IFFO1, IKZF1, IL10RA, IL16, IL2RB, IL2RG, IL7R, INPP5D, IRF4, ITGA4, ITK, ITM2C, KLHL6, KLRD1, KLRK1, LAT, LAX1, LCK, LCP2, LILRB1, LPXN, LY9, MAL, MFNG, MPEG1, MS4A1, MS4A6A, MZB1, NCF4, NCKAP1L, NLRC3, P2RY8, PAG1, PARVG, PAX5, PIK3CD, PLAC8, PLEK, PRKCB, PRKCQ, PTPRC, PTPRCAP, PVRIG, RIPOR2, SASH3, SELL, SELPLG, SH2D1A, SIRPG, SIT1, SLAMF1, SLAMF6, SPNS1, STAT4, STK10, TARP, TBC1D10C, TBX21, TCL1A, THEMIS2, TIGIT, TLR1, TNFRSF4, TRAF3IP3, TRAT1, VAMP5, XCL1, XCL2

Column: peerj-08-10414-s001.csv--Unnamed_26
Genes (70): ACP5, ACSL4, ADAT2, ADPRH, AHCYL1, ANKRD10, BATF, BCL2L1, CADM1, CASP1, CCR8, CD177, CD274, CHRNA6, CHST2, CHST7, CSF1, CSF2RB, CTLA4, CTSC, ENTPD1, ERI1, ETV7, FKBP1A, GCNT1, GRSF1, HS3ST3B1, HSDL2, HTATIP2, ICOS, IKZF2, IL12RB2, IL1R1, IL1R2, IL21R, JAK1, KSR1, LAPTM4B, LAX1, LAYN, LEPROT, LIMA1, LTA, LY75, MAGEH1, NAB1, NDFIP2, NETO2, NFAT5, NFE2L3, NPTN, PTPRJ, RNF145, RRAGB, SLC35F2, SOCS2, SSH1, SSTR3, TFRC, THADA, TIGIT, TMEM184C, TMPRSS6, TMT1A, TNFRSF18, TNFRSF4, TRAF3, VDR, ZBTB38, ZNF282

Column: peerj-08-10414-s001.csv--Unnamed_27
Genes (10): DDX4, IFIT1, IFIT2, IFIT3, IRF7, ISG20, MX1, MX2, RSAD2, TNFSF10
